Paper: PMC9226161
Gene lists read by software from the paper's tables and supplementary files (Rummagene). Names were converted to human gene symbols, whatever the organism studied; row order is not kept.

Column: 41467_2022_31185_MOESM8_ESM.xlsx-Figure_6-Figure_6d
Genes (6): HOXC5 HOXD8 HOXB7 HOXC8 HOXC9 HOXB5
